Gene lists read by software from the paper's tables and supplementary files (Rummagene). Names were converted to human gene symbols, whatever the organism studied; row order is not kept.

Genes (9): BAG6, BRI3, GPANK1, KRT1, KRT3, MSH5, OR6A2, PRB3, WHR1
Column: mmc2.xlsx-Supplemental_Table_S1g-Unnamed_7
Caption: from smaller reagent volumes and the elimination of plastic consumables, such as pipette tips (**Table S1**)  Table S1. Reagents, costs, and analysis for OP-Strand-seq libraries, related to Figures 2 and 3 and STAR Methods

Paper: PMC9017222
